Gene lists read by software from the paper's tables and supplementary files (Rummagene). Names were converted to human gene symbols, whatever the organism studied; row order is not kept.

Genes (553): AARS2, ABCC9, ABHD5, ACAD9, ACADM, ACADS, ACADVL, ACTA1, ACTA2, ACTB, ACTC1, ACTG1, ACTG2, ACTN2, ACVR1, ADAMTS2, ADCY6, AEBP1, AFG3L2, AGL, AGRN, AIFM1, AKAP9, ALDH18A1, ALDH3A2, ALG14, ALG2, ALPK3, ALS2, AMPD1, AMPD2, ANK2, ANKRD1, ANO10, ANO5, ANXA11, AP4E1, AP4M1, AP4S1, APTX, AR, ARHGAP31, ARHGEF10, ARL6IP1, ASAH1, ASCC1, ASPH, ATG5, ATL1, ATL3, ATM, ATP13A2, ATP1A1, ATP2A1, ATP7A, ATXN1, ATXN10, ATXN2, ATXN3, B3GALNT2, B3GALT6, B4GALNT1, B4GALT7, BAG3, BEAN1, BICD2, BIN1, BSCL2, CACNA1A, CACNA1C, CACNA1G, CACNA1H, CACNA1S, CACNB2, CALM1, CALM2, CALM3, CALR3, CAPN1, CAPN3, CASQ1, CASQ2, CAV3, CCDC78, CCDC88C, CCNF, CCT5, CFL2, CHAT, CHCHD10, CHMP2B, CHRNA1, CHRNB1, CHRND, CHRNE, CHRNG, CHST14, CLCN1, CNBP, CNTNAP1, COL12A1, COL13A1, COL1A1, COL1A2, COL25A1, COL3A1, COL4A1, COL5A1, COL6A1, COL6A2, COL6A3, COL9A3, COLQ, COMP, COQ2, COQ4, COQ6, COQ7, COQ9, CPT1C, CPT2, CRYAB, CSRP3, CTDP1, CTNNA3, CWF19L1, CYLD, DAG1, DCAF8, DDHD1, DDHD2, DES, DGAT2, DGUOK, DHTKD1, DLL4, DMD, DNA2, DNAJB2, DNAJB4, DNAJB6, DNM2, DNMT1, DOCK6, DOK7, DOLK, DPAGT1, DPM2, DPM3, DRP2, DSC2, DSG2, DSP, DST, DTNA, DYNC1H1, DYSF, ECEL1, EEF2, EGR2, ELOVL4, ELOVL5, EMD, ENO3, ERBB3, ERBB4, ERGIC1, ERLIN1, ERLIN2, ETFA, ETFDH, EXOSC3, EXOSC8, EYA4, FA2H, FARS2, FAT2, FBLN5, FBN1, FBXL4, FBXO38, FGD4, FGF14, FHL1, FIG4, FKBP14, FKRP, FKTN, FLAD1, FLNA, FLNC, FUS, FXN, FXR1, GAA, GAN, GART, GATAD1, GBA2, GBE1, GBF1, GDAP1, GDAP2, GFER, GFPT1, GIPC1, GJA5, GJB1, GJB3, GJC2, GLDN, GLE1, GMPPB, GNB4, GNE, GOLGA2, GPD1L, GRID2, GYG1, GYS1, HACE1, HADHA, HADHB, HCN4, HEXB, HINT1, HK1, HNRNPA1, HNRNPA2B1, HNRNPU, HOXD10, HSPB1, HSPB3, HSPB8, HSPD1, HSPG2, IGHMBP2, ILK, INF2, INPP5K, ISCU, ITGA7, ITPR1, ITPR3, JAG1, JAG2, JPH2, JUP, KBTBD13, KCNA1, KCNA5, KCNC3, KCND3, KCNE1, KCNE2, KCNE3, KCNH2, KCNJ2, KCNJ5, KCNQ1, KIDINS220, KIF1A, KIF1B, KIF1C, KIF21A, KIF26B, KIF5A, KLC2, KLHL9, KY, L1CAM, LAMA2, LAMA4, LAMA5, LAMB2, LAMP2, LDB3, LDHA, LGI4, LIFR, LIMS2, LITAF, LMNA, LMOD1, LMOD3, LPIN1, LRP12, LRP4, LRSAM1, MACF1, MAG, MAPT, MARS2, MB, MBNL1, MBNL2, MBNL3, MDH1, MEF2A, MEGF10, MET, MFN2, MIB1, MICU1, MME, MPDU1, MPV17, MPZ, MRPL3, MRPL44, MSTN, MSTO1, MTAP, MTMR2, MTO1, MTPAP, MUSK, MYBPC1, MYBPC3, MYF5, MYH11, MYH14, MYL1, MYL11, MYL2, MYL3, MYL4, MYLK, MYLK2, MYO18B, MYO5A, MYO9A, MYOD1, MYOT, MYOZ2, MYPN, NAGLU, NDRG1, NDST1, NEB, NEFH, NEFL, NEK1, NEK9, NEXN, NGF, NHERF1, NIPA1, NKX6-2, NMNAT2, NOP56, NOTCH1, NPPA, NT5C2, NTRK1, NUP88, OPA1, OPTN, ORAI1, PAX3, PAX7, PCNA, PDK3, PDYN, PEX7, PFKM, PFN1, PGAM2, PGK1, PHKA1, PHKB, PHOX2A, PHYH, PIP5K1C, PKP2, PLD3, PLEC, PLEKHG5, PLN, PLOD1, PLP1, PMP22, PNKP, PNPLA2, PNPLA6, PNPLA8, POGLUT1, POLG, POLG2, POMT1, POMT2, POPDC1, POPDC3, PPP2R2B, PPP2R3C, PRDM16, PRDM5, PREPL, PRKAG2, PRPH, PRX, PSEN1, PSEN2, PTRH2, PUM1, PUS1, PYGM, PYROXD1, RAF1, RAPSN, RBCK1, RBM20, RBPJ, REEP1, RNF216, RPH3A, RRM2B, RTN2, RYR1, RYR2, RYR3, SACS, SBF1, SBF2, SCN11A, SCN1B, SCN2B, SCN3B, SCN4A, SCN4B, SCN5A, SCN9A, SCYL1, SETX, SGCA, SGCB, SGCD, SGCE, SGCG, SGCZ, SGPL1, SH3TC2, SIGMAR1, SIL1, SLC18A3, SLC1A3, SLC25A1, SLC25A20, SLC25A4, SLC25A42, SLC25A46, SLC33A1, SLC39A13, SLC52A3, SLC5A7, SLC9A1, SMCHD1, SMPD4, SMPX, SNAP25, SNTA1, SNX14, SOD1, SPAST, SPEG, SPG11, SPG21, SPG7, SPTLC1, SPTLC2, SQSTM1, STAC3, STIM1, STUB1, SUCLA2, SUCLG1, SVIL, SYNE1, SYNE2, SYT14, SYT2, TARDBP, TBK1, TBP, TCAP, TDP1, TDP2, TECPR2, TECRL, TFG, TGFB3, TGM6, THG1L, TIA1, TIMM22, TK2, TMEM65, TMPO, TNNC1, TNNI2, TNNI3, TNNT1, TNNT2, TNNT3, TNPO3, TNXB, TOP3A, TOR1A, TOR1AIP1, TPM1, TPP1, TRAPPC2L, TREX1, TRIM2, TRIM32, TRIM54, TRIM63, TRIP4, TRPC3, TRPM7, TRPV4, TSFM, TTBK2, TTN, TTPA, TTR, TUBA4A, TYMP, UBA1, UBA5, UBAP1, UBQLN2, UCHL1, UNC13A, UNC45B, VAMP1, VAPB, VCL, VCP, VMA21, VPS13D, VPS37A, VRK1, VWA1, WDR73, WNK1, WWOX, XRCC1, YARS2, ZC4H2, ZFHX2, ZFYVE26, ZFYVE27
Column: 41467_2025_58897_MOESM9_ESM.xlsx-orthologs_pval-symbol_lemur

Paper: PMC12187938 (part 4 of 4)
